Paper: PMC5258773
Source: Rummagene, which extracts columns of genes from supplementary tables. Genes are given as human symbols even where the study used another organism, and not in the table's order.

Column: Table_4.XLSX-TPM-values-tracking_id
Caption: and reference data for comparison of the expression levels between the tissues (Supplementary Table **S4**)  Click here for additional data file
Genes (366): OR10A2, OR10A3, OR10A4, OR10A5, OR10A6, OR10A7, OR10AD1, OR10AG1, OR10C1, OR10G2, OR10G3, OR10G4, OR10G7, OR10G8, OR10G9, OR10H1, OR10H2, OR10H3, OR10H4, OR10H5, OR10J1, OR10J5, OR10K1, OR10K2, OR10P1, OR10Q1, OR10R2, OR10S1, OR10T2, OR10V1, OR10W1, OR10X1, OR10Z1, OR11A1, OR11G2, OR11H1, OR11H12, OR11H2, OR11H4, OR11H6, OR11L1, OR12D2, OR12D3, OR13A1, OR13C2, OR13C3, OR13C4, OR13C5, OR13C8, OR13C9, OR13D1, OR13F1, OR13G1, OR13H1, OR13J1, OR14A16, OR14C36, OR14I1, OR14J1, OR1A1, OR1A2, OR1B1, OR1C1, OR1D2, OR1D4, OR1D5, OR1E1, OR1E2, OR1F1, OR1G1, OR1I1, OR1J1, OR1J2, OR1J4, OR1K1, OR1L1, OR1L3, OR1L4, OR1L6, OR1L8, OR1M1, OR1N1, OR1N2, OR1Q1, OR1S1, OR1S2, OR2A1, OR2A12, OR2A14, OR2A2, OR2A25, OR2A4, OR2A5, OR2A7, OR2AE1, OR2AG1, OR2AG2, OR2AK2, OR2AT4, OR2B11, OR2B2, OR2B3, OR2B6, OR2C1, OR2C3, OR2D2, OR2D3, OR2F1, OR2F2, OR2G2, OR2G3, OR2G6, OR2H1, OR2H2, OR2J2, OR2J3, OR2K2, OR2L13, OR2L2, OR2L3, OR2L8, OR2M2, OR2M3, OR2M4, OR2M5, OR2M7, OR2S2, OR2T1, OR2T10, OR2T11, OR2T12, OR2T2, OR2T27, OR2T29, OR2T3, OR2T33, OR2T34, OR2T35, OR2T4, OR2T5, OR2T6, OR2T8, OR2V2, OR2W1, OR2W3, OR2Y1, OR2Z1, OR3A1, OR3A2, OR3A3, OR4A15, OR4A16, OR4A47, OR4A5, OR4B1, OR4C11, OR4C12, OR4C13, OR4C15, OR4C16, OR4C3, OR4C46, OR4C6, OR4D1, OR4D10, OR4D11, OR4D2, OR4D5, OR4D6, OR4D9, OR4E2, OR4F15, OR4F16, OR4F17, OR4F21, OR4F29, OR4F5, OR4F6, OR4K1, OR4K13, OR4K14, OR4K15, OR4K17, OR4K2, OR4K5, OR4L1, OR4M1, OR4M2, OR4N2, OR4N4, OR4N5, OR4P4, OR4Q3, OR4S1, OR4S2, OR4X1, OR4X2, OR51A2, OR51A4, OR51A7, OR51B2, OR51B4, OR51B5, OR51B6, OR51D1, OR51E1, OR51E2, OR51F1, OR51F2, OR51G1, OR51G2, OR51I1, OR51I2, OR51L1, OR51M1, OR51Q1, OR51S1, OR51T1, OR51V1, OR52A1, OR52A5, OR52B2, OR52B4, OR52B6, OR52D1, OR52E2, OR52E4, OR52E6, OR52E8, OR52H1, OR52I1, OR52I2, OR52J3, OR52K1, OR52K2, OR52L1, OR52M1, OR52N1, OR52N2, OR52N4, OR52N5, OR52R1, OR52W1, OR56A1, OR56A3, OR56A4, OR56A5, OR56B1, OR56B4, OR5A1, OR5A2, OR5AC2, OR5AK2, OR5AN1, OR5AP2, OR5AR1, OR5AS1, OR5AU1, OR5B12, OR5B17, OR5B2, OR5B21, OR5B3, OR5C1, OR5D13, OR5D14, OR5D16, OR5D18, OR5F1, OR5H1, OR5H14, OR5H15, OR5H2, OR5H6, OR5I1, OR5J2, OR5K1, OR5K2, OR5K3, OR5K4, OR5L1, OR5L2, OR5M1, OR5M10, OR5M11, OR5M3, OR5M8, OR5M9, OR5P2, OR5P3, OR5T1, OR5T2, OR5T3, OR5V1, OR5W2, OR6A2, OR6B1, OR6B2, OR6B3, OR6C1, OR6C2, OR6C3, OR6C4, OR6C6, OR6C65, OR6C68, OR6C70, OR6C74, OR6C75, OR6C76, OR6F1, OR6K2, OR6K3, OR6K6, OR6M1, OR6N1, OR6N2, OR6P1, OR6Q1, OR6S1, OR6T1, OR6V1, OR6X1, OR6Y1, OR7A10, OR7A17, OR7A5, OR7C1, OR7C2, OR7D2, OR7D4, OR7E24, OR7G1, OR7G2, OR7G3, OR8A1, OR8B12, OR8B2, OR8B3, OR8B4, OR8B8, OR8D1, OR8D2, OR8D4, OR8G1, OR8G5, OR8H1, OR8H2, OR8H3, OR8I2, OR8J1, OR8J3, OR8K1, OR8K3, OR8K5, OR8S1, OR8U1, OR8U3, OR9A2, OR9A4, OR9G1, OR9G4, OR9I1, OR9K2, OR9Q1, OR9Q2

Column: Table_3.XLSX-Expressed_ORs-OR
Caption: genes in the three human retina datasets (FPKM ≥ 0.3; Figure 2A; Supplementary Table **S3**)  Click here for additional data file
Genes (92): OR10A2, OR10A4, OR10AD1, OR10G2, OR10H1, OR10H2, OR10H5, OR11L1, OR13A1, OR13C2, OR13C5, OR13C8, OR13C9, OR13G1, OR13J1, OR14A16, OR14I1, OR1B1, OR1C1, OR1F1, OR1G1, OR1J1, OR1J4, OR1K1, OR1L1, OR1L3, OR1L8, OR1N1, OR1Q1, OR2A1, OR2A4, OR2A5, OR2A7, OR2AE1, OR2AG2, OR2AT4, OR2C3, OR2F1, OR2H1, OR2H2, OR2K2, OR2L13, OR2L2, OR2L3, OR2L8, OR2M2, OR2M3, OR2M4, OR2M7, OR2T4, OR2T8, OR2W3, OR3A1, OR3A2, OR4C3, OR4D10, OR51B2, OR51B4, OR51E2, OR51I1, OR51M1, OR52A5, OR52B2, OR52H1, OR52I1, OR52I2, OR52L1, OR52N2, OR52N4, OR52W1, OR56A5, OR56B1, OR56B4, OR5A1, OR5AC2, OR5B12, OR5B2, OR5K2, OR5P2, OR5P3, OR6A2, OR6B2, OR6B3, OR6F1, OR6X1, OR7A5, OR7C1, OR7D2, OR7E24, OR8S1, OR9A2, OR9Q1
